Paper: PMC11064794
Source: Rummagene, which extracts columns of genes from supplementary tables. Genes are given as human symbols even where the study used another organism, and not in the table's order.

Column: fimmu-15-1361531.nxml-Table_2-Chemokine_Name
Genes (6): CCL21, CXCL11, CCL2, CXCL10, CXCL9, CXCL14

Column: Table_1.xlsx-Cytokines-Gene_name
Genes (10): CXCL8, TNFAIP1, TNFAIP8, IL10, IL6, IL4, IL12B, TNFAIP3, IFNG, TNFAIP2

Column: Table_1.xlsx-KEGG-Gene_name
Genes (192): MMP9, TNFSF13B, STAT1, AHR, HSPH1, ATP6V1B2, S100A8, CSF1, MEF2A, CASP3, IFIH1, MAPK11, CD86, PTEN, CD209, CCL21, OSCAR, MT-ND5, SOCS1, SGK1, FHL2, MRC2, MARCKSL1, CFH, IL1R2, PTGS2, RAB1A, MPO, CXCL9, PDIA4, XCL1, CXCR1, CCR5, CYP27B1, MASP2, PDE4D, BCL3, MAPK3, LAMP2, CREB1, VCAM1, C1QA, MT-ND4L, THBS1, DHX58, SOCS3, CHMP5, CASP1, CCND1, SLC11A1, TRIM21, CRYGC, LTBR, ASAH1, NUPR1, GADD45A, STAT2, FCER1G, LCN2, CD59, SCARB1, RELT, HSPD1, GYPA, WFS1, CCR1, BCR, TNFAIP3, HSD11B2, CTSB, SCARB2, OAS1, GNB4, GNAQ, CCL4, TRPM2, CYCS, CD14, TCIRG1, CD82, HSPB1, NAMPT, HSP90B1, LGMN, DYNC1I1, RAB7B, EIF2AK2, PPARG, S100A9, LAPTM4A, PML, CHUK, TLR4, CCL3L1, EDN1, BCL2A1, C1QB, CDKN1A, ISG15, CEBPE, KIT, CYBB, MT-ND3, SERPINB10, DNAJB1, HBEGF, ATP6V1C2, SERPINF2, ACVR1B, PPID, JUNB, DAXX, HSPA5, CXCL10, PROC, IRF9, FCGR1A, IL18RAP, GNAS, FN1, RIPK3, CSF3R, MX1, IL1RAP, MX2, MASP1, GADD45B, CACNA1S, IL1A, TNFSF11, PARP3, BST2, XCR1, XBP1, TRIM25, CCL2, HGF, IL13RA1, GAB2, SPP1, ADAR, TNFSF13, NFKBIA, IL10, HSP90AB1, GM2A, F2R, CSF2RA, ETV7, VEGFA, ZEB1, CCR10, MNDA, PLAUR, GTSE1, HSPA8, TNFRSF18, PDE4B, HSPA1L, PLAU, TBKBP1, RSAD2, IRF7, ATP6V0B, ZNF768, VSIG4, CCNB1, SERPING1, CXCR2, CTSZ, HSP90AA1, LAMP1, ITGB5, CTSL, CD28, CD68, CHMP7, TNFRSF13C, NOD2, RRBP1, C1QC, F7, OAS2, KLRD1, IL27, ZBP1, CCL23, HES1, HSPA6, ZC3HAV1, CXCL11, STIP1
